Gene lists read by software from the paper's tables and supplementary files (Rummagene). Names were converted to human gene symbols, whatever the organism studied; row order is not kept.

Genes (12): AKT1 BCL2 CASP3 EGFR ESR1 GAPDH HSP90AA1 MMP9 PPARG PTGS2 SRC TNF
Column: ijms-25-10498.nxml-Table_7-Name

Genes (5): CASP3 MMP9 PRKCA PTGS2 TNF
Column: ijms-25-10498.nxml-Table_9-Analytes

Paper: PMC11476761
